Paper: PMC11102441
Gene lists read by software from the paper's tables and supplementary files (Rummagene). Names were converted to human gene symbols, whatever the organism studied; row order is not kept.

Column: 41467_2024_48314_MOESM5_ESM.xlsx-Summary-Gene; 41467_2024_48314_MOESM6_ESM.xlsx-S4B-Gene_names
Genes (64): ALYREF AMOTL2 BAZ1B BCLAF1 CBX2 CHD1L DDX21 DDX5 DEK DHX9 EWSR1 FBL H1-0 H1-10 H1-4 HMG20A HMGA1 HMGA2 HMGN1 HMGN2 HMGN3 HMGN4 HNRNPA2B1 HNRNPD HNRNPK HNRNPM HNRNPR HNRNPU LIG3 MDC1 MECP2 MKI67 NONO NOP56 NUCLEOLIN NUMA1 PARP1 PNKP PSIP1 PSPC1 RBM28 RBM3 RBMX RBMXL1 RFC1 RPL29 RPL8 SAFB SAFB2 SFPQ SLTM TCOF1 THRAP3 TMPO TOP1 TOP2A TRIP12 U2AF2 VIM WDR33 YLPM1 ZC3H3 ZNF207 ZNF512

Column: 41467_2024_48314_MOESM5_ESM.xlsx-Raw_output-Gene_names
Genes (76): ACTR2 AK2 ALYREF AMOTL2 ARPIN BAZ1B BCLAF1 CBX2 CHD1L DDX21 DDX5 DEK DHX9 EDF1 EWSR1 FBL FEN1 FYTTD1 H1-0 H1-10 H1-4 H2BC15 H2BC26 H2BC5 HMG20A HMGA1 HMGA2 HMGN1 HMGN2 HMGN3 HMGN4 HNRNPA2B1 HNRNPD HNRNPK HNRNPM HNRNPR HNRNPU HSPA8 KIAA0930 LIG3 MDC1 MECP2 MKI67 MTREX NONO NOP56 NUCLEOLIN NUMA1 PARP1 PNKP PSIP1 PSPC1 RBM28 RBM3 RBMX RBMXL1 RFC1 RPL29 RPL8 SAFB SAFB2 SFPQ SLTM TCOF1 THRAP3 TMPO TOP1 TOP2A TRIP12 U2AF2 VIM WDR33 YLPM1 ZC3H3 ZNF207 ZNF512

Column: 41467_2024_48314_MOESM6_ESM.xlsx-S4A-Gene_Names
Genes (1232): ABHD14B ABLIM1 ACADVL ACAT1 ACIN1 ACSL4 ACTB ACTBL2 ACTN1 ACTN4 ADAR ADD1 ADNP ADRM1 ADSL AFDN AHCTF1 AHNAK AHNAK2 AIMP1 AK1 AK2 AKAP12 AKAP8 AKAP8L AKT1S1 ALCAM ALDH18A1 ALDH9A1 ALDOA ALYREF ANKRD36C ANKRD54 ANLN ANP32A ANP32E ANXA1 ANXA2 ANXA5 AP2A1 APEX1 API5 APMAP APOL2 APRT ARGLU1 ARHGDIA ARHGEF2 ARID1A ARID1B ARL6IP4 ARPC5 ARPC5L ASPH ATAD2 ATF1 ATIC ATP1A1 ATP2A2 ATP2B1 ATP5F1A ATP5F1B ATP5F1D ATP5F1E ATP5ME ATP5PF ATP5PO ATP6V1A ATP6V1D ATP6V1E1 ATXN2 ATXN2L B2M BAG2 BAG3 BAIAP2L1 BANF1 BCAM BCAP31 BCAS2 BCLAF1 BMS1 BNIP1 BOP1 BRD3 BRIX1 BRK1 BSG BTF3L4 BUB3 BYSL C1orf35 C8orf33 C9orf78 CACYBP CALD1 CALR CALU CANX CAP1 CAPRIN1 CAPZA1 CAPZB CARHSP1 CARM1 CAT CAV1 CAVIN1 CAVIN2 CBFB CBX1 CBX3 CBX5 CBX8 CCAR1 CCAR2 CCDC124 CCDC47 CCDC50 CCDC6 CCDC86 CCDC9B CCNT1 CCT2 CCT3 CCT4 CCT5 CCT6A CCT8 CD109 CD151 CD2BP2 CD44 CD99 CDC37 CDC42 CDC42EP1 CDC5L CDC73 CDCA3 CDH2 CDK9 CDV3 CEBPB CENPB CEP290 CETN2 CFL1 CGGBP1 CGN CHCHD3 CHCHD4 CHCHD6 CHD4 CHERP CHLSN CHMP1B CHMP2B CHMP4B CHMP6 CHTOP CIRBP CKAP4 CKAP5 CKS1B CKS2 CLIC1 CLIC4 CLNS1A CLPTM1 CLTA CLTB CLTC CLU CMC1 CMTM3 CNN1 CNN2 CNN3 CNOT12 CNPY2 CNPY3 COA3 COL4A2 COPA COPE COPG1 CORO1C COTL1 COX5A COX5B COX6A1 COX6B1 COXFA4 CPOX CPPED1 CPSF6 CPSF7 CREB1 CRKL CRNKL1 CSDE1 CSTF2 CSTF3 CTDSPL2 CTNNBL1 CTNND1 CTSA CTSC CTSD CTSZ CTTN CTTNBP2NL CWC15 CYB5R3 CYC1 DAB2 DAGLB DARS1 DBN1 DBNL DCAF13 DCPS DCTN2 DDAH1 DDAH2 DDX10 DDX17 DDX21 DDX27 DDX39B DDX3X DDX46 DDX47 DDX5 DDX50 DDX51 DEK DENR DGAT1 DHX16 DHX38 DHX9 DIDO1 DLG1 DNAJA1 DNAJB1 DNAJB11 DNAJC1 DNAJC7 DNAJC8 DNAJC9 DNMT1 DNTTIP2 DPM3 DPY30 DPYSL2 DPYSL3 DR1 DTD1 DUSP28 DUT DYNC1I2 EBNA1BP2 EBP ECT2L EDF1 EEA1 EEF1D EEF1G EEF2 EFHD2 EFTUD2 EHMT1 EIF2A EIF2S1 EIF2S2 EIF3A EIF3B EIF3G EIF3I EIF3J EIF3K EIF4A1 EIF4A2 EIF4B EIF4E EIF4EBP1 EIF4G1 EIF4G2 EIF4H EIF5 EIF5B EIF6 ELAVL1 ELOB EMC8 EMD EMG1 EML4 ENAH ENO1 ENSA ENY2 EPB41L2 EPB41L3 EPB42 EPHA2 EPRS1 ERH ERP29 ERP44 ETFB EWSR1 EXOC4 EXOSC10 EXOSC6 EZHIP EZR FABP5 FAM120A FAM50A FASN FAU FBL FBLL1 FDXR FEN1 FH FIP1L1 FKBP10 FKBP2 FKBP3 FKBP4 FLNA FLNB FLNC FN1 FOSL1 FOSL2 FOXK1 FSTL1 FTSJ3 FUBP1 FUBP3 FXR1 G3BP1 G3BP2 G6PD GABPB1 GABRR1 GANAB GAPDH GATAD2A GATAD2B GATD3 GIPC1 GLB1 GLIPR2 GLO1 GLRX5 GLUD1 GMPS GNB1 GNB2 GNG12 GNG5 GOLGA2 GOLPH3 GOLT1B GORASP2 GOT2 GPATCH4 GPHN GPI GPKOW GPS1 GRPEL1 GRSF1 GSN GSPT1 GTF2F1 GTF2I GTF3C2 GTPBP4 H1-0 H1-1 H1-10 H1-4 H2AC21 H2AZ1 H2AZ2 H3-7 H4C1 HADHA HADHB HCFC1 HDAC2 HDGF HDGFL2 HDGFL3 HDLBP HEATR1 HEBP1 HEXIM1 HINT1 HK1 HLA-A HLA-B HMG20A HMGA1 HMGA2 HMGB1 HMGB2 HMGN2 HMOX1 HNRNPA0 HNRNPA1 HNRNPA2B1 HNRNPA3 HNRNPAB HNRNPC HNRNPD HNRNPDL HNRNPF HNRNPH1 HNRNPH2 HNRNPH3 HNRNPK HNRNPL HNRNPM HNRNPR HNRNPU HNRNPUL1 HP1BP3 HSP90AA1 HSP90AB1 HSP90B1 HSPA1A HSPA1L HSPA4 HSPA5 HSPA6 HSPA8 HSPA9 HSPB1 HSPD1 HSPE1 HSPH1 HTATSF1 HUWE1 HYOU1 IFI16 IGF2BP2 IGF2R IK ILF2 ILF3 IMMT IMP4 IMPDH2 INIP IQGAP1 IRF2BP2 IST1 ITGA5 ITGB1 JPT1 KARS1 KDM3B KHDC4 KHDRBS1 KHSRP KIAA0930 KIF4A KIF5B KPNA1 KPNA3 KPNA4 KPNB1 KRI1 KRT17 KRT18 KRT8 KTN1 L1CAM LAMTOR1 LAMTOR4 LARP1 LARP4 LARS1 LASP1 LBR LETM1 LGALS1 LGALS3 LIMA1 LIN7C LMNA LMNB1 LMNB2 LMO7 LMOD3 LRPAP1 LRRC59 LRRFIP1 LRRFIP2 LSM14A LSM14B LSM3 LSM6 LSM8 LUZP1 LYRM4 M6PR MACF1 MAGEA4 MAGED2 MAN2B1 MANF MAP1B MAP4 MAP7D1 MAPK1 MAPK8 MAT2A MATR3 MAX MBD1 MBD2 MBD3 MBNL1 MCAM MCM2 MCM3 MCM4 MCM5 MCM6 MCM7 MCRIP1 MDC1 MDH2 MEAF6 MECP2 MEPCE MESD MEX3D MFAP1 MGA MICALL1 MIF MISP MKI67 MLLT1 MMP14 MMRN2 MNT MPHOSPH10 MPRIP MRE11 MRPL11 MRPS23 MSH2 MSH6 MSN MTA2 MTDH MTHFD1 MTHFD2 MTHFS MTREX MVP MXRA7 MYBBP1A MYDGF MYEF2 MYH10 MYH9 MYO1C NAP1L1 NAP1L4 NASP NAT10 NCAPH NCBP2 NCBP3 NCKAP1 NCOA5 NCOR2 NDUFA2 NDUFA8 NDUFB10 NDUFB4 NDUFV2 NECTIN2 NELFE NENF NES NEU1 NHERF1 NHERF2 NHP2 NHSL3 NID1 NIPBL NOC3L NOL10 NOL7 NOL8 NOLC1 NONO NOP14 NOP16 NOP2 NOP53 NOP56 NOSIP NPM1 NR2C2 NRAS NRDC NSA2 NSDHL NSFL1C NSUN2 NUCKS1 NUCLEOLIN NUDC NUDT21 NUMA1 NUMB NUP107 NUP153 NUP214 NUP35 NUP50 NUP62 NUP93 NUP98 NXF1 OAT OFD1 OGT OLA1 P3H1 P4HB PA2G4 PABPC1 PABPC4 PACSIN3 PAFAH1B3 PAICS PAK2 PAK4 PALLD PALM2AKAP2 PARD3 PARK7 PARP1 PARVA PAWR PAXBP1 PCBP1 PCBP2 PCF11 PCK2 PCLAF PCMT1 PCNA PCNP PDAP1 PDCD11 PDCD4 PDCD5 PDCD6IP PDHA1 PDIA3 PDIA4 PDIA6 PDLIM2 PDLIM4 PDLIM5 PDLIM7 PDS5A PEF1 PELP1 PES1 PEX14 PEX6 PFDN2 PFDN4 PFDN6 PFN1 PGAM1 PGAM5 PGK1 PGRMC1 PGRMC2 PHB1 PHB2 PHF14 PHF6 PHGDH PHIP PHLDB1 PICALM PIN1 PIN4 PIWIL3 PKM PKN2 PLEC PLEKHG3 PLIN2 PLIN3 PLK1 PLP2 PLRG1 PLXNB2 PML PNISR PNKP PNN POGZ POLDIP3 POLE3 POLR1G POLR2B POLR2C POLR2K POU2F1 PPA1 PPFIA3 PPIA PPIB PPID PPIF PPIG PPIH PPIL1 PPM1G PPP1CA PPP1R12A PPP1R13L PPP1R18 PPP1R8 PPP2R1A PPT1 PQBP1 PRDX1 PRDX3 PRKAR2A PRKCSH PRKDC PRKRA PRNP PRP4K PRPF19 PRPF3 PRPF31 PRPF38B PRPF4 PRPF40A PRPF6 PRPF8 PRRC2A PRRC2C PSIP1 PSMA1 PSMA7 PSMC2 PSMC4 PSMC5 PSMC6 PSMD2 PSMD4 PSMD6 PSMD7 PSMD9 PSME1 PSPC1 PSPH PTBP1 PTBP2 PTGFRN PTK7 PTMA PTMS PURB PWP1 PYM1 QKI RAB10 RAB11A RAB11FIP5 RAB14 RAB1B RAB2A RAB5A RAB5B RAB5C RACK1 RAD18 RAD21 RAD23B RAD50 RAE1 RALA RALY RAMAC RAN RANBP1 RANGAP1 RAVER1 RBBP4 RBBP6 RBFOX2 RBIS RBM10 RBM12 RBM12B RBM14 RBM15 RBM17 RBM22 RBM25 RBM26 RBM27 RBM28 RBM3 RBM34 RBM39 RBM42 RBM5 RBM6 RBM7 RBM8A RBMS1 RBMX RBMXL1 RBX1 RCC1 RCC2 RCN1 RCN3 RDX RFC1 RFC2 RFC4 RHOA RIOX1 RNF180 RNF2 RNH1 RNMT RNPEP RPL10 RPL10A RPL11 RPL12 RPL13 RPL15 RPL17 RPL18 RPL19 RPL22 RPL23 RPL24 RPL26 RPL27 RPL27A RPL28 RPL29 RPL3 RPL30 RPL31 RPL34 RPL35 RPL35A RPL36 RPL4 RPL5 RPL6 RPL7 RPL7A RPL8 RPL9 RPLP0 RPN1 RPS10 RPS11 RPS13 RPS14 RPS15 RPS15A RPS16 RPS18 RPS19 RPS19BP1 RPS20 RPS21 RPS23 RPS24 RPS25 RPS27 RPS28 RPS29 RPS3 RPS3A RPS4X RPS6 RPS7 RPS8 RPS9 RPSA RRBP1 RRM2B RRP1 RRP12 RRP15 RRP36 RRP9 RRS1 RSF1 RTCB RTN4 RUNX1 RUNX2 RUVBL1 RUVBL2 SAFB SAFB2 SAP18 SARNP SART1 SCAF11 SCAMP2 SCAMP3 SCARB2 SCRIB SDAD1 SEC13 SEC16A SEC22B SEC24B SEC24C SEC31A SEC61B SEC62 SEH1L SEPTIN11 SEPTIN7 SEPTIN9 SERBP1 SERPINH1 SET SETD2 SETD3 SF1 SF3A1 SF3A2 SF3A3 SF3B1 SF3B2 SF3B3 SF3B4 SF3B6 SFN SFPQ SFXN1 SH3BGRL3 SH3GL1 SHC1 SHMT2 SIN3A SIPA1 SKP1 SLAIN2 SLC12A7 SLC1A5 SLC25A3 SLC25A6 SLC2A1 SLC39A7 SLC3A2 SLC7A5 SLIRP SLTM SMARCA2 SMARCA4 SMARCB1 SMARCC1 SMARCC2 SMARCE1 SMC1A SMC2 SMC3 SMU1 SND1 SNIP1 SNRNP200 SNRNP40 SNRNP70 SNRPA SNRPA1 SNRPB2 SNRPD1 SNRPD2 SNRPD3 SNRPG SNW1 SNX12 SNX18 SNX3 SOAT1 SOD1 SON SORBS3 SORD SP3 SPATS2L SPC25 SPCS2 SPEN SPOUT1 SPTAN1 SPTBN1 SRCIN1 SREK1 SRFBP1 SRI SRP14 SRP68 SRP72 SRP9 SRRM2 SRRT SRSF1 SRSF10 SRSF11 SRSF2 SRSF3 SRSF4 SRSF5 SRSF6 SRSF7 SRSF9 SS18L1 SSB SSR3 STAU1 STIP1 STMN1 STOML2 STX5 SUB1 SUCLG2 SUGP2 SUGT1 SUMF2 SUMO1 SUMO2 SUN1 SUPT16H SUPT4H1 SUPT5H SURF6 SUSD5 SV2A SVIL SWAP70 SYF2 SYMPK SYNCRIP SYNPO SZRD1 TAF15 TAGLN2 TALDO1 TARDBP TARS1 TBCA TBCB TBL2 TBL3 TCEA1 TCERG1 TCOF1 TCP1 TERF2IP TFAM TFRC THOC7 THRAP3 THUMPD1 THY1 TIMCC TIMM8A TIMM8B TIMM9 TJP1 TJP2 TKT TLN1 TMEM123 TMPO TMSB4X TMX1 TNS1 TOM1 TOMM20 TOMM34 TOP1 TOP2A TOP2B TOR1AIP1 TP53BP2 TPD52L2 TPI1 TPM1 TPM2 TPM3 TPM4 TPP1 TPR TPX2 TRA2A TRA2B TRIM28 TRIP10 TRIP6 TRIR TSLIG2 TSPAN3 TSPYL5 TTC9C TTLL11 TUBB TUBB4B TUBB6 TUFM TXLNA TXNDC5 TYMS U2AF1 U2AF2 U2SURP UBA1 UBAP2L UBE2L3 UBE2V1 UBE2V2 UBL4A UBQLN2 UBQLN4 UBR5 UBTF UBXN1 UBXN7 UFD1 UGGT1 UHRF1 UPF1 UQCRB UQCRC2 USO1 USP42 USP7 UTP14A UTP18 UTP3 UTRN UTS2 VAPA VAPB VARS1 VASP VAT1 VCL VCP VIM VPS72 VTI1B WASF2 WBP11 WDFY1 WDR12 WDR18 WDR33 WDR43 WDR46 WDR5 WFS1 WIZ WTAP XAB2 XRCC5 XRCC6 XRN2 XTBD1 YAP1 YARS1 YBX1 YBX3 YLPM1 YTHDC1 YTHDF1 YTHDF2 YWHAB YWHAE YWHAQ YWHAZ ZC3H11A ZC3H13 ZC3H14 ZC3H18 ZC3H4 ZC3HAV1 ZCCHC8 ZFP91 ZFR ZMAT2 ZNF185 ZNF326 ZNF346 ZNF428 ZNF593 ZNF622 ZNF638 ZNF830 ZRANB2 ZYX

Column: 41467_2024_48314_MOESM6_ESM.xlsx-S4C-Gene_name
Genes (62): ALYREF AMOTL2 BAZ1B BCLAF1 CBX2 CHD1L DDX21 DDX5 DEK DHX9 EWSR1 FBL H1-0 H1-10 HMG20A HMGA1 HMGA2 HMGN1 HMGN2 HMGN3 HMGN4 HNRNPA2B1 HNRNPD HNRNPK HNRNPM HNRNPR HNRNPU LIG3 MDC1 MECP2 MKI67 NONO NOP56 NUCLEOLIN NUMA1 PARP1 PNKP PSIP1 PSPC1 RBM28 RBM3 RBMXL1 RFC1 RPL29 RPL8 SAFB SAFB2 SFPQ SLTM TCOF1 THRAP3 TMPO TOP1 TOP2A TRIP12 U2AF2 VIM WDR33 YLPM1 ZC3H3 ZNF207 ZNF512
